Paper: PMC10623925
Source: Rummagene, which extracts columns of genes from supplementary tables. Genes are given as human symbols even where the study used another organism, and not in the table's order.

Column: sj-xlsx-7-tct-10.1177_15330338231212073.xlsx-KeyGene_kegggseaNew-KeyGene; sj-xlsx-7-tct-10.1177_15330338231212073.xlsx-KeyGene_gogseaNew-KeyGene
Caption: sj-xlsx-7-tct-10.1177_15330338231212073 - Supplemental material for Exploration of an Prognostic Signature Related to Endoplasmic Reticulum Stress in Colorectal Adenocarcinoma and Their Response Targeting Immunotherapy  Click here for additional data file
Genes (8): PTGIS, HSPA1A, CPT2, TIMP1, TRAP1, SHH, CD36, KPNA2
